Paper: PMC8280810
Gene lists read by software from the paper's tables and supplementary files (Rummagene). Names were converted to human gene symbols, whatever the organism studied; row order is not kept.

Column: Table_1.XLSX-Specifical_RNA-Specifically_expressed_mRNA; Table_1.XLSX-Specifical_RNA-Unnamed_1
Caption: the number of RNAs specifically expressed in each subtype, as shown in Figure 1B (**Supplementary Table 1**)  Click here for additional data file
Genes (105): MAGEA10, CDH20, NTSR1, KCNJ18, CLDN9, CSAG1, WFDC6, FADS6, CCL16, ULBP1, ACSM2B, CABP1, VIP, CFHR4, DLGAP2, TP53AIP1, FBXO43, CMA1, MKRN3, GLYATL3, MAGEA4, KLHL33, PNMA8C, OTC, DBX2, EFNA2, SCN3A, HHATL, C1QTNF9, DDN, RUMY1, GABRG1, ZBED2, LCN6, P2RX6, GPR146, NEIL3, NMU, IL17D, ABCB11, LHX3, FSD1, GNGT1, TEX15, FAM162B, SSTR1, ITLN2, ADH1A, AUNIP, OIP5, OR2L13, HRH3, SLCO1C1, C12orf56, RUMY2, SSX1, UMODL1, ZIC5, CCR8, HASPIN, SMC1B, RNASE10, NKAPL, CLDN6, SLURP1, DLL3, MRGPRX2, MTFR2, GABBR2, ERVV-2, HEPACAM, GOLGA8M, CCL7, H2AC4, CRHBP, MAGEA11, H2BC14, ADGRF4, ORC1, MND1, DMRT1, IL17C, GPR19, GABRA3, LOC102723475, RGS7BP, TBR1, RAD54L, LHX2, CENPA, ZNF695, FRMD1, IGF2BP1, OR2L3, MAFA, RHOXF1, H4C1, MGARP, FAM228A, SLC22A31, PIF1, CSAG3, PRSS41, OTX1, OR2B6

Column: Table_1.XLSX-Specifical_RNA-Unnamed_2; Table_1.XLSX-Specifical_RNA-Unnamed_3
Caption: the number of RNAs specifically expressed in each subtype, as shown in Figure 1B (**Supplementary Table 1**)  Click here for additional data file
Genes (58): HCAR2, IL17B, PLCZ1, FGFBP2, TWIST2, SHISA3, CCL20, WFDC13, XPNPEP2, DNASE1L3, NSG1, GIPC2, KLF15, SOX17, ADH4, AKAP19, TCL1B, PTH1R, MASP1, PHYHIP, HS3ST4, ATOH8, GSDMC, BBOX1, CADM3, MT1M, SMIM32, HAO1, ART3, LGI4, FAM110D, AADAC, SAA4, FAM13C, PDE1C, SLC15A1, C4BPA, RELN, SLC7A10, DACT2, GLP2R, CCDC178, CDH12, TMEM270, KRT75, GDF10, MAP1LC3C, WDR86, ADGRG4, SLC7A14, AMPD1, B3GALT1, PENK, SAA2-SAA4, ITPRIPL1, BMP3, HSPB2, KCNA1

Column: Table_1.XLSX-Specifical_RNA-Unnamed_4; Table_1.XLSX-Specifical_RNA-Unnamed_5
Caption: the number of RNAs specifically expressed in each subtype, as shown in Figure 1B (**Supplementary Table 1**)  Click here for additional data file
Genes (15): SERPINA9, H1-5, ISX, H2BC13, H2AC17, SOHLH1, OPRPN, PLA2G4D, EDN3, MICU3, KCNJ16, ASPA, TMEM220, SCT, MAGEB6

Column: Table_1.XLSX-Specifical_RNA-Unnamed_6; Table_1.XLSX-Specifical_RNA-Unnamed_7
Caption: the number of RNAs specifically expressed in each subtype, as shown in Figure 1B (**Supplementary Table 1**)  Click here for additional data file
Genes (104): ADGRD2, RXFP3, OTOR, TMEM190, C1orf167, PPDPFL, S100G, TEX55, MALRD1, DNAAF3, ZP4, ASCL4, GHRH, ALPG, POTEC, LRRC73, NTMT2, LIX1, RPE65, PAH, GAL3ST2, ENTHD1, PPBP, PLAC1, EIF4E1B, TGFBR3L, SBK2, ZAN, PF4, LRRC53, ZBBX, RIIAD1, TMEM82, TMEM215, SLC18A3, CIMIP1, H4C13, CFAP107, TMEM178A, NBPF4, SPINK4, GNG13, TUBA3E, HTN1, SCRT2, CAPSL, TPSG1, GSTA3, CYP2B6, PMCH, HELT, CFAP276, CDK5R2, SERTM1, EZHIP, FOXD4L1, GTSF1L, ZMAT4, CLPSL2, CPA6, CCDC185, REG1A, SNTN, CHRNA9, C6orf58, PRSS56, KRT35, APOBEC4, BMP8A, KCNH6, DNASE1L2, TGM3, PYY, CYSRT1, KRT38, NMUR1, KCNH1, IL12B, SLC36A2, CST5, RHBG, H3Y1, CFAP65, ESX1, MS4A8, FAM25A, RXRG, CALY, C1orf94, KLHL1, FOXD3, CCDC85A, H4C6, RTP3, PRB4, LGALS9B, PRB1, SPEF1, GKN1, BPIFB6, LGALS9C, ZDHHC22, DMRTC2, C20orf204
